Paper: PMC12513379
Gene lists read by software from the paper's tables and supplementary files (Rummagene). Names were converted to human gene symbols, whatever the organism studied; row order is not kept.

Column: peerj-13-20125-s004.xlsx-补充TableS2_DMP_chorionic_villi-Unnamed_14
Genes (1465): PRDM1, WFDC3, PRLR, PNMA5, CASQ1, DNAJB8, GNA11, TMEM132D, METTL15, MYO1D, SLC2A3, FEM1C, STC2, TIMM50, CXCL14, SEPTIN9, SRPK2, TMEM91, NTN4, SAMD4A, CLCN1, ACP7, COL14A1, SFXN5, FOXN3, CDKN1A, FURIN, HOMER3, WSCD2, KCNQ3, ARAP3, NBAS, HHAT, ITGA2, RAB17, GOLGA3, SOS2, PADI2, DRC10, ACVR1, DAW1, NAALADL2, SH3BP4, CD36, SH2D3A, PDE1C, TEF, CTF1, SMC5, DGKD, SLFN12, CRTAC1, UNC13C, C2CD2, MTMR10, MCF2L, LDLRAD2, SCML2, HNMT, TBCB, DHRS9, FCSK, NRCAM, TRIO, TREML2, ATP6V1B1, MOBP, LRRFIP1, PDE10A, BCR, IGDCC4, ESRRG, GABRA3, COL17A1, LLGL1, ABTB2, CERT1, DMPK, POU4F2, EGFR, ZMAT3, ATP8B1, SAMD9, PDZRN3, KLF15, CLPB, TULP4, SEMA7A, GJA1, LPP, CDC42, SLC25A22, IFT43, S100A6, MBNL1, CAPN1, ATP1A2, DLG5, AP1S3, KIAA0319L, GLDN, RAB24, CCBE1, LMTK3, TBC1D9B, TP53I11, FOXO3, ACOXL, BMAL1, H3C12, KRTAP2-1, TSEN2, IQGAP2, SOSTDC1, RORA, TCF7L1, AP3S2, SLC5A2, IGF2BP2, KALRN, CLEC2B, ANK1, AFF3, MICAL3, HERC3, CHLSN, TET3, CTBP2, TIAM2, KCNK2, ATP6V0E1, DRAM2, CRIM1, SLC1A2, PLEKHG3, PRPSAP1, LDLRAD1, KPNA6, C4orf51, FNDC3B, PHC2, DHX58, DNAJC6, ATXN1, PRM3, SCN5A, MDFI, TENM4, TYRO3, AGO1, SLC9B1, BTRC, IQCH, FYB2, CPLX1, SPRR3, LIMD1, AKR1E2, NIPAL3, TSPAN9, RARA, PTPRC, PAK1, CLMP, RARS2, FBXO17, INPP4B, DIP2B, MLLT10, NCOA2, RPA2, TTC28, DCUN1D1, HYAL2, ABCA4, TACC1, TULP1, ADPRH, SHISA9, DIO1, PAK5, IRAG1, CCDC34, RPS6KA1, EIF4B, SORCS3, ABCB11, BBS9, MEX3A, LBH, LMOD2, STOX2, CDK18, SYCN, TOM1L2, MYPN, RAB7A, ZNF827, ADCY10, KLC1, HMHB1, RCSD1, HAPLN1, TXNRD3, PLK1, NT5E, PDE7B, MARK2, CLIP2, TMEM244, TRIP10, SUFU, NFYB, DDX6, HNF1B, TEAD4, ZBTB7C, SMCO4, ZSWIM7, MICAL2, CCL5, B4GALNT3, OR52N2, NOL4, KCNA3, GSAP, GAST, DAPK2, KLF13, SPATA9, SLC18A2, GALK1, CPLX2, CIB3, DHRS2, CAMTA2, TOR3A, CSNK1E, TUSC3, ERC2, DFFA, TADA2A, SLC9C2, SORCS2, ARHGAP45, STX7, GSR, SFMBT2, EXOC4, NAV1, CACNB2, TECPR2, KLF6, MCC, MECOM, ALPK1, DENND2B, CNGB1, MACC1, NTF3, VPS13B, CA8, ARHGEF9, RANBP10, LDB3, ABI1, EPHX1, C11orf16, SLC24A4, TMEM170B, E2F2, PDLIM5, IDS, TBC1D4, RAD51B, TM7SF3, FERD3L, SPATS2, BCL2L13, TMEM266, CPAMD8, GSDMC, WDFY3, H4C16, GATA2, P2RX7, TG, GSDMD, ALDH4A1, GDF2, RNF13, ZNF644, CERKL, CCDC68, CYRIA, KISS1, ALS2CL, CTIF, CDKAL1, IQSEC1, ITIH5, PMF1, ANXA6, NCALD, CLEC12B, CEP85L, TMEM120B, PXK, CTNNA2, TAS1R3, CHRNA9, RELL1, RERE, TMEM43, CIROZ, KDM4C, SH3RF3, CRISPLD2, KCNIP1, DTNA, FGL1, HEATR9, ADGRF3, CDK2, EXOC6, S100A3, TGFBR3, ACSL1, PCYT2, JARID2, WNT7B, RHOQ, PCSK5, ATP8A2, SH3PXD2A, PDE8B, NOS1AP, ASB12, C12orf75, LMNA, IFIT2, SLC4A7, PC, SCHIP1, FAM107B, BCOR, RREB1, HNRNPF, LCK, PGCKA1, NEIL2, NGFR, PHACTR2, LGALS12, RCAN1, SHANK2, TSC22D2, NRXN3, H4C6, SLC38A2, AKAP11, ALK, TAC3, ROBO1, SUN1, CAPS, SCD, MAGI1, FGF17, PLD1, SCAPER, TNIK, FAM178B, JAZF1, TRAP1, CCR7, EIF4E3, PXYLP1, TNS1, TAOK3, FAM120A, CLIC5, KCNT2, XPO4, KLF8, H2AJ, FBXL17, PLA2G3, SGMS1, SDK2, CLIC1, CALD1, TRIM48, UTRN, ASPRV1, FLT4, PDXP, LHX9, ZCCHC14, NME3, DYRK3, ZNF366, CTRB2, CHRM3, ANGPTL1, QRSL1, MMD, RNH1, TJP2, AR, ARFGEF3, NKAIN3, DHX35, PRSS38, CD44, BMF, FBLN7, AP2A2, TNFSF12-TNFSF13, MROH6, PPP2R2B, INAVA, ESR1, TAS2R14, SLC44A3, DNTT, PIK3C2B, MEPE, TFDP1, FAM110D, TMC8, LOXL1, SLC41A2, TRIL, ADHFE1, AFAP1, GLS, DAB2IP, ERGIC1, IL25, PRKAG3, INO80D, TOGARAM2, CEP128, PTCH2, CLYBL, SCOC, CCDC85A, CDC25A, SLC1A3, CACHD1, LZTS1, GNRHR, CYTH3, SHH, LRBA, LTBP2, APOBR, IKZF3, CSF3R, SMCO2, CLIC3, PANK4, ERAP2, CLC, SRGAP3, FGF1, PDE4B, KLF12, SNX29, STK38L, ENTPD3, HAUS7, SEL1L3, RAMP1, MACIR, CLTRN, FLNB, BATF, MAP3K9, FRS2, CES3, MDFIC, FHIP2A, NCKAP5, TACR1, EPHA1, MTSS1, SNTB1, NAGLU, DDX60L, CGNL1, AGAP1, RBM47, SEMA5B, PKNOX2, NNMT, APOL1, ADGRB2, COL1A2, HSPG2, IQCK, HIVEP2, AS3MT, COX18, PALMD, AKAP10, PRTG, FBXO32, SLIT3, ASB2, FBXW12, NCEH1, ADAMTS6, UNKL, WHRN, S100A8, PKD1L1, CCDC88B, IFT81, RAPH1, CCNY, COL4A1, BDKRB2, MYOZ3, TSPAN2, SH2D7, BAZ2B, RNF216, BCL9L, SHFL, ASAP1, ARHGEF3, CSGALNACT1, HOXB3, DPPA3, CCDC149, SMTN, SORL1, EXT1, WLS, DUSP8, ARIH2, GULP1, TIMP2, DCAKD, WDR25, PGS1, ATP8B4, CHAF1B, KRTAP26-1, ANK3, METAP1D, DNM3, TMEM132C, PLCG2, NCAM2, NDRG2, EPS8, MAP3K7CL, FARS2, SRARP, RHBG, GNAI2, SERPINE2, THSD7A, SLC38A9, IL2RB, RRM2, RASA3, PCDHGA4, SH3GL1, MLKL, TBC1D8, FGF12, SYNPO2, XDH, YBX3, GSN, LIFR, MYO7B, FAT3, IDUA, PRDM13, DNAJC4, SPTBN4, HELLS, VXN, RAX, DVL3, MYOG, ITGB3, PCDH8, DIP2A, ACAD11, PXDNL, GLI3, XPO6, MTHFD1L, CYRIB, SOX5, NXPH4, HPD, FRMD4B, SEMA4D, PANX1, SPTBN1, CD200R1L, MAP4K4, NINJ1, INF2, HECA, NT5DC2, NSMCE2, PDZD8, NEB, GSG1, ROBO4, KCNK7, RND3, GPRC5A, RETREG1, SRGN, PNPLA2, OSBPL9, SKI, SHOC1, HGD, FRMD4A, GBF1, SYNPR, TNK2, TCTN2, AFG2A, ZNF385A, LARP4, SLC13A2, RARG, VAV2, LMO7, AGBL1, EGLN1, ATRIP, MYO18A, CARD18, GPR107, MUC16, IDH3G, FAM13A, CSDE1, SVIL, MORF4L1, ARID5B, UBL3, EPHA2, PPY, PTPRK, ARHGAP18, GADL1, SLC17A5, DUSP29, SP110, ADAM12, FMN1, CYB561, SDCBP2, ZFHX3, TREX1, BORCS5, RBPMS, TGM3, PIK3C2G, MEIS1, ICAM2, PITX2, TMCO4, DNAH6, AHR, NLGN4X, STXBP5, PRRC2B, PRAG1, ATP6V0A1, TMC1, LONRF1, WWC1, DMTN, GFOD1, CRYBG2, NEBL, ARID3A, GCLC, KCNK17, CUX1, BICC1, POLQ, SLC12A3, TNIP3, PDE4DIP, SEMA6D, KIFC1, RPL4, CLDN22, COL16A1, FAP, BRI3, FGGY, BLVRA, ATAD2B, SLC52A3, PKD1L2, GRIP1, SLCO4A1, CALHM4, TANC1, LCN2, NFIA, SLC34A2, ABLIM2, ANKRD11, ABCA1, TCF7L2, PLSCR1, LDLR, SRRM4, KLK7, PPEF1, METTL22, PTPRQ, ANO2, GCLM, ABLIM1, NIN, PCDHB15, FHIT, PDZK1, PRKCA, VSTM5, AANAT, HDAC11, IL1RAP, KRTAP2-2, DNAJA3, LSMEM2, SINHCAF, NR1H4, ARB2A, ZMIZ1, LAMA5, PURG, EXOC6B, FMNL2, AKAP7, RBMS3, ADIPOR2, ECSCR, TPD52, LRRC8D, RYK, PWWP2B, LSAMP, CD59, TACC2, ITPK1, TGFBR2, ABL1, LYVE1, SOFU1, CD86, FLII, F10, GPR45, CHI3L2, SLC51B, SLC39A11, PNPLA4, RNF185, TFAP2B, KRT80, CPA4, BMP4, MPZL1, COL6A2, DENND1B, CHST11, ANKRD53, ST3GAL2, FMNL3, CFLAR, MPP2, LARP1, STAG1, KRT16, ALDH1A3, KSR1, SLC38A11, TRIM71, NAA60, MORC4, NPEPPS, MYL5, CEP63, DCX, CNIH1, CYP19A1, NUDT1, EFNA5, EXPH5, WDFY2, DYSF, PLEKHM3, NEU4, MED13L, ISL1, PRKD3, OSBPL7, TAF4, H2AC14, CST8, GLIS3, KCNJ2, SUGCT, HTR2C, HDC, GNAO1, HECW2, FAM53B, PGAM1, PHACTR4, PM20D1, SLITRK1, FARP1, SLC22A13, MAP4K3, NAA25, PTPRG, GJA5, FUCA1, SCGB1A1, PPHLN1, RIN3, ADCY5, PEX14, TTC7A, POPDC2, ARSI, ADAM10, PDLIM1, LONP1, SDR42E1, OR9A4, RPS6KL1, ZC3H6, SPRED2, SCTR, LPAR6, RNF169, REG3G, MAST4, VEPH1, CDH16, P2RY4, WSB2, SP140L, VRTN, PRMT8, TENM2, PLEKHA7, RHOD, LRFN5, GSK3B, CSRP1, PIK3R1, DNMBP, SEC31B, FCHSD1, BCAT2, EFCAB11, VTI1A, OGDH, PPP1R1C, CXXC5, ACACA, CHD6, TCAF1, TRIM7, HDAC4, SLC16A5, S100A13, JPH2, GASK1A, AIG1, AMDHD1, MYOZ2, GNMT, SASH1, CDIN1, SYNGR1, ATP6V1E2, STIM1, C18orf32, NFIX, TRIM66, BPGM, HS3ST3B1, RPL28, AKAP6, PTPN22, SLC7A13, BRD4, PDE4D, NIBAN1, STARD13, PHTF2, PRKCE, MAGI3, CAPN11, LGR6, PCCA, ADA2, RBKS, CALML3, ATXN7L1, OLAH, PLEKHH3, TEX14, HNRNPU, CARD16, EPB42, CA5A, SLC22A2, HLF, ERMAP, TYK2, EEF2K, ART4, C1QL3, LSP1, ARL8B, TBC1D16, RGS6, DDX54, PBX1, CLDN2, AMPD3, ARK2N, MAP3K13, KCNG1, GREM1, SBNO2, FHL2, BOC, ANTXR1, SLC26A4, CHSY1, ASPSCR1, TNS3, HK1, RNASE13, SP6, FBXW11, SLC10A7, OAS1, IQSEC2, TSPO2, PIGL, PRKAG2, PIK3AP1, PALLD, POLD3, ZFR, BFSP2, EMP1, GPATCH8, COX7B2, TAF1B, VTCN1, SMAD6, POR, TXNRD2, POU2F3, EEF1A1, SLC12A1, TMEM127, SARNP, HIVEP3, KMO, C10orf105, RAB26, ITPR2, CATSPERB, CHN2, LRCH1, ZNF746, GMDS, MSANTD3, RSAD1, C2orf72, CSRNP1, POLG2, PCDHB14, TAPBPL, CACNA1C, SULT1C4, THRB, ID3, N4BP3, IGF1R, ST14, PYCARD, CORO2B, CRHBP, TMEM150C, BICRA, RTEL1, FOXK1, NFXL1, KNCN, H2BC26, LIPC, NLK, RMI1, ARF5, TNFSF13B, ALKBH1, NUAK1, RNLS, MTMR7, MSH5, R3HDM2, MAT1A, LIPE, DAB2, BTBD9, MANBA, MCU, SGIP1, PHC1, TRDMT1, ADCY4, SMG6, CCR4, CNIH2, UBE2E3, ANO6, FHDC1, CALHM3, EEFSEC, C2, CECR2, SPDYC, SPATS2L, LMNTD1, CDR2L, WDFY1, BTBD7, SP100, KIFC3, KIAA1217, HDAC7, OR7A5, PNMA8A, ADAMTS19, MB21D2, DTNBP1, PCID2, MBD5, TAMALIN, STRA6, ADCK5, SLX9, APBA1, RGS10, CRLF3, UGGT1, SSH2, PPARD, XKR3, DAGLB, WDTC1, ZAP70, KDM2B, CDH7, SNX24, RLN3, CACNB4, DROSHA, IKZF2, ARID1B, ABCA10, WBP1L, PPP3CA, NHSL1, TMEM117, SPTLC3, LRP1, TOPAZ1, SLC17A4, CCSER2, CBY2, NPM3, DIP2C, MYOF, SEPTIN4, EVI5L, PRR4, GCA, MIDEAS, RHOBTB1, MTSS2, NIBAN2, USP31, DNAJC18, GRAMD2B, PRPF18, CREB5, RHOH, TNFSF15, VWF, DNAH1, LYRM1, DIAPH3, XYLT1, ZNF532, OPTC, DOCK5, ELOVL2, ALPP, CAMK2A, FYCO1, DDX31, MGLL, QPRT, PRXL2A, LYG1, HDAC5, TM4SF1, VWA2, PLXND1, L1TD1, NCK2, ARHGAP24, IRF2BP1, SIX5, ZBTB38, SPATC1, OBI1, MB, NOX4, ADGRG6, CCDC88C, MCTP1, PIK3R3, GRAMD1B, WNT5B, GRIK2, BABAM2, TRPM1, TRIM2, LRTM1, ZNF331, ST6GALNAC2, S100A5, POU2F2, GDPD2, RBM25, CADM1, TOMM34, DGKZ, SEPHS1, FABP7, PCMTD1, PRDM8, SLC16A4, EIF3M, DPF3, PITPNB, BCKDHB, BAG5, SELPLG, TLE5, MGST2, TPM1, ZNRF1, RUVBL1, EPHA6, SEMA5A, PXDC1, SH3RF1, REC8, BCAS3, IL16, CACNA2D3, GPRIN2, NEK7, METTL9, DCBLD1, AHDC1, AFDN, NEURL1, GRIA1, PLCL2, RSBN1L, EPS8L2, MEST, MYADM, STK10, SLC25A37, SERPINB2, SLC8B1, DGKI, ARFGEF1, TCF21, ST3GAL3, TBR1, CEBPE, IKBKE, AKIRIN1, DCPS, SYNC, PLXNA2, DLC1, HSBP1L1, FLT1, DPP4, C16orf54, PDE8A, UBE2E2, PLEKHG1, TNFRSF6B, MYLK4, EML4, TMEM33, UBE3C, AGO2, INHBA, NECTIN1, OXLD1, TLN1, CHRNA7, LRRC4C, PHLDB2, PTAFR, UBE2U, LOXL2, SLC16A12, AGAP3, SPARCL1, PPP1R18, TMTC2, ATG16L2, CMIP, GALNT2, FCHSD2, FOXP1, OSMR, LTBP1, EZH1, CNIH3, STEAP4, NDP, CFAP263, MAN1C1, CLEC2D, TANGO6, SETD3, HPCAL1, ABHD17C, SAXO4, SBF2, AUTS2, HYLS1, CLDN6, JTB, PRDM16, PLEKHA6, FNIP2, VGLL4, CDH26, WWTR1, PARD3, BSG, NAV2, PRDM2, PARP8, TMEM140, GLCCI1, VIL1, FAT1, NKAIN2, MORN1, PRR5, VPS13D, FTO, FKBP5, WBP2, DGAT2, OTUD7B, TPST1, S100A2, ARHGEF10, PARD3B, TUG1, TMEM51, MR1, GCNT2, TEK, TGFB2, LITAF, ZNF804B, MYO1E, LCP1, SH3TC2, FOXR2, WNT5A, ATXN7, RAPGEF4, CYP1A2, TRANK1, DST, TMEM8B, SYNGAP1, PTPN2, BLCAP, ARHGAP26, MAP3K3, TM4SF18, TTC13, RAC1, MOV10, NDUFA7, PLEC, IGLL1, SKAP1, FOLR3, C1QTNF3, RGS12, STARD7, PGF, REX1BD, THSD4, CUL4A, TBC1D1, FRMPD2, SLC6A17, SH2D6, GNG12, SLC29A3, HIPK2, FIG4, KLF1, UNC13D, EPHB2, RHOBTB3, PARN, SPIDR, TBC1D22B, TMEM184A, TMEM108, ULK4, FLRT2, PCDH12, CPEB3, SLC37A4, ZNF385D, ZNF773, MIEN1, GGA2, RABGAP1L, UBASH3B, FBN1, MTUS1, C1orf21, NUP210L, PLXNA4, PALM2AKAP2, CAST, ZDHHC14, YPEL2, RIMS3, PLAAT3, CD200, PKIG, SLC25A45, SHB, PABPC4, BEND7, PHLDB1, CYP2E1, ADCY3, COL15A1, STAT5B, EXT2, NREP, SLC5A10, KMT5A, LGR4, PTPRF, FRAS1, MPP4, GUCA2B, LIMCH1, LIN28B, KBTBD11, SH3BP5, SLFNL1, MAB21L3, IPCEF1, CXCR1, ARMH1, ATG10, SLC16A1, LMO3, SORBS2, ENAH, SPOCK2, SULF1, NCOR2, EPAS1, AHCYL2, IL37, HELZ, CIAO3, TBL1X, BOK, MAP2K5, PDE3B, RNF130, RAPGEF1, LAMB1, SERP2, TLE6, GTF2IRD1, LONRF2, STAP2, ITGA2B, KCTD3, SUSD6, HLA-DQB1, FBXW8, TRAPPC9, SDK1, BTBD1, CASZ1, UPK1B, SCML4, EHD1, EXTL1, MINDY1, ACBD3, GAB2, ARMC2, SLC22A5, DNMT3A, CAMK4, ZFP42, SEPTIN10, KLHL28, CPXM2, SDC3, DRC11, FBLN2, USF1, LGSN, ZCCHC24

Column: peerj-13-20125-s005.xlsx-补充TableS3_DMP_decidua-Unnamed_14
Genes (916): ATF6B, SPEG, CA7, ABLIM2, CRMP1, WIF1, EVL, ASCL2, ERI1, GOLIM4, STON2, SLC66A3, KIRREL3, KLHL2, CAPS, CTNNA3, C10orf71, NSMCE2, SLURP1, MPP2, ABCC3, HLA-F, CECR2, BHMT, IFI27, IFT140, RNF128, ROBO2, DNM2, SSTR5, CLASP1, LAMB1, SPRR1A, CHRNA9, SLC2A14, MAGIX, CD101, HSPA2, UBE2R2, BIVM, PALLD, MVB12B, EBF3, MITF, CPM, CADM1, AFF1, FAM107B, PCNX2, IGFBP7, EDNRA, ZNF609, PRDM16, THSD4, VPS18, CCRL2, GRIA1, SERPING1, GLI2, IDO2, PKNOX2, HSPB3, NRCAM, MYLK4, CSGALNACT1, BICDL2, NCOR2, MGAT4C, DHRS7B, RASGEF1B, EPAS1, SNTB1, SGCG, EPHB1, STPG1, TMED6, AGAP3, CCDC172, SDK1, SACM1L, EFNB2, FAT2, CD177, TTC23, ST18, ELOVL5, PRDM8, PDE1C, FABP3, PYY, CHD2, SLAMF6, UBE2G1, MC3R, SPIDR, HSD17B10, TRPM8, CCNL1, UBASH3B, VARS2, ADGRL3, NEIL3, ABHD12B, CD200R1L, LASP1, KLK10, LGR5, NR5A2, DNM3, ELFN1, MAGI1, LHPP, GPD2, IMMP2L, MIPEP, PPM1H, SERPINA1, TMPRSS2, CDKAL1, CASZ1, STARD13, LRMDA, ZNF827, COL13A1, UBE2A, H3C6, RHOH, KRTAP10-2, IRAK3, FUCA1, RNF217, OR5AS1, COL23A1, SGO1, ANKRD44, NDRG4, CHI3L1, CACHD1, RIN1, ANKRD35, SYNE3, UBE4B, ZMYM2, HDAC9, ST6GALNAC1, SNX29, NINJ2, APOH, MYO5C, TBCD, CCNG2, ENAH, CALHM1, NLGN1, CCKAR, MLH1, CD6, DIMT1, AGO2, MUC15, ITGAE, UBE2H, CCNY, AP4S1, PSMG3, BMAL1, TUBAL3, B2M, ALDH4A1, MYO10, SH3RF2, CELF2, CCDC60, RAB31, FRK, NKAP, OBSCN, MECOM, SH3BP4, TINAG, BANF2, PROZ, CIMIP2B, NANOG, ADD3, ITM2B, IL5RA, BCOR, DISC1, BASP1, SETBP1, DKK3, LDLRAD4, SOSTDC1, CTBP1, MTMR12, CD22, TMEM132C, BTNL8, MMP16, VPS37D, NLRP12, SLC7A11, ASAP2, ZFAT, GSE1, HABP2, FAM163B, ERGIC1, ARHGEF10, ANK3, HTR3A, RDH10, GK5, HSF4, SPOCK2, GLCE, DEPTOR, COL26A1, PDE4D, SEC14L1, LDLRAD2, DMD, CXorf65, SMG7, KIAA1217, ERI3, PHACTR2, PPP2R5A, WWC3, ANKRD40CL, EHBP1, USP47, SGIP1, IQGAP2, FOXI1, OVCH2, BMPR1A, SLC25A34, FILIP1, MTCL1, ATP8B1, SELPLG, UNC5D, ACSL3, ARID3A, KCNMA1, OVOL1, NPM2, FIBCD1, TRIM55, PRKCA, H4C16, BAIAP2L2, SMCO4, EPHA6, RNF186, PAX7, ADCY3, GPR68, RNF215, C1orf21, LYPD1, AHRR, DIP2C, CYP27A1, DYNLT5, CCDC69, HNF4A, SPAG1, TRPV2, MAP3K20, MACC1, AFF3, SERPINA5, CNTNAP5, ECRG4, PDE7A, KCNE4, TRIM67, TOX, SLC44A3, KIF6, PLEKHS1, PPP2R3A, ARVCF, LPIN1, NHSL2, NRXN3, ITSN2, FMNL1, CFTR, FZD6, NAALADL2, PXK, CLIC6, CNTN5, CCNA1, BRSK2, DMKN, RGMA, AKAP6, ZMIZ1, RUNX2, FHIT, EPS8, DPP10, MCM6, GARRE1, VCAN, C1orf210, CFB, PTPN6, CBY2, CCDC178, FGD5, FGFR4, SULT1C4, TPH2, LHFPL2, TRPS1, NTN1, SDHB, PARD3B, POLR1B, TNNT2, NCKAP1, MTHFSD, ANKRD55, SLC5A10, SPATS2L, GSC, WNT8B, CYP8B1, FRAS1, HIBADH, C6orf132, FTCD, IQSEC1, FNDC3B, ABR, WDR35, DIPK2B, GRM3, XIRP2, CRYBB2, SH2D4A, TMTC4, RB1CC1, LDHD, ART3, TMEM176B, SPIB, GYPC, CNTN4, SRRM1, RAB3GAP2, ERBB2, GNAT3, SRP68, FLT1, ACTN2, DDX10, HNF1B, PLAAT5, ANGPTL1, TMC1, GYG2, SYNPR, NRN1, AKAP12, HBP1, AKAP13, KCNK5, TAFA2, SLC24A4, TTC39B, SCNN1B, BMPR1B, CCN6, FMNL2, ARHGAP28, MTMR3, FGFBP1, NDST1, IL22RA1, RXRG, PDE1B, GAS2, EIF3I, PDZRN3, CXXC5, GPD1, GARIN2, CLDN14, TACC1, GTF2F2, ARTN, RFLNA, ABHD2, TSPOAP1, GALNT9, JADE1, WNT5B, ITGAM, KIDINS220, ATP8B4, CUL1, PXDN, LRRN3, AHI1, ATP11A, MMP26, AP2A2, PRICKLE1, ANXA13, RBMS3, TGFB2, EPB41L4B, MAST4, VWA3B, TBL1XR1, KCTD10, IL17RD, SH3BGR, PSD3, MYH14, GULP1, NFAT5, NLGN4X, MEIOB, ANKFN1, VANGL1, SOX6, HAVCR1, STAP2, CNTN3, PARD3, RAP1GAP2, EZR, PLPP3, THBS1, ZFP14, PKD2L2, TOP6BL, CFHR4, IL20RB, PSCA, CA12, CUBN, DUOX2, KCNE1, ATOH8, USP2, ITPRIP, CMIP, AGAP1, CYP4F8, TET2, FBXW11, SULT2B1, FBN1, LARGE2, RORA, PITPNM3, PROCA1, SHANK2, FRY, HSP90AA1, UPF3B, FOXK1, KLHL1, GGT6, TMEM101, KATNIP, FZD1, DKK4, THY1, ARHGEF1, NCK2, EFNA5, MB21D2, NF1, TSPAN4, SLAMF8, RAPGEF1, LRRC17, DAB1, PDE6B, FABP2, MMP1, MSLN, KBTBD7, TUBB, KRTAP4-8, DAAM1, LPAR3, FOXP1, CHL1, SPDEF, SLA, CDH18, FFAR2, DLG2, SIGLEC9, DNAJB13, PRKG2, ANP32A, NRG2, HECW1, LRCH1, SPAG6, LRIG3, TMEM108, GRAMD1B, BCAT1, SLC6A13, COX10, WWP2, WASF2, ACTR3C, ABCA13, AUTS2, TFAP2A, CD109, PTF1A, ELF4, KTN1, PLS3, AGBL1, ADCY2, ANPEP, ARHGEF28, ADGRG2, LRP2, EPB41L2, SELENOI, MLIP, CXCL17, TESPA1, THRB, ANKS6, NBN, CTNNA2, PRDM4, SSUH2, SLC34A2, KCNQ1, PTPN12, TET1, CDX4, CLEC11A, IL20RA, STK38, HNF1A, RAI1, LUZP1, REG3G, SLC44A4, CDKL5, ARID1B, LIMCH1, LYPLAL1, ABLIM1, RPL4, SLIT3, CHRM3, TTLL8, KHDRBS1, ICAM2, SLC35A2, MCC, TMEM161B, PDZK1, PPARGC1B, SPARC, STX18, PCTP, AFDN, OR10G3, MAB21L3, EPN1, ARHGAP10, PRKCE, PIGV, EIPR1, TP53AIP1, PCMTD1, GRK7, ARHGEF12, RECQL5, CSMD1, CNKSR3, KRT77, SLC17A3, GRIK2, GPT2, STK17A, ANKS1A, PCCA, MOGAT1, ZNF365, STK39, CNTN6, RNH1, ETV1, RBFOX3, CD19, MYO1C, SHROOM2, ST3GAL5, SHISAL2B, SIRPA, TMTC1, INPP4B, ZMYM3, ST6GALNAC3, HS1BP3, GAREM2, MATR3, LCOR, IGF2BP1, MEGF11, PPP1R13L, DOK2, GPRASP1, COL1A2, FLI1, PGCKA1, PKM, FAT3, PRSS33, KCMF1, PON3, PPP2R2B, FGFR2, MKLN1, N4BP1, HOXB3, UGCG, CACNA1H, AURKC, GPC6, RASGRF1, MDC1, DDR2, PLAGL1, MYO1D, TGM7, MGST1, ATP10A, KIF25, CD86, PROM1, ZBTB38, GTF2A1L, MID1, ZFPM2, PDE9A, DGKI, RNF135, WDR25, PROK2, GBA3, VIRMA, PEX14, TMOD2, BCAR3, PKIA, HLA-B, AKR1B10, KRT7, SSBP3, ELL2, PIK3R1, ZSCAN18, NFAM1, RAPGEF4, ANGPT2, CPA4, NR2F2, SAMD9, ACVR1, ARHGAP26, SLC35C1, CHRM2, BMPER, CDK11B, SH3TC2, EPHA3, MAPT, AVL9, LAMA4, NTPCR, FMOD, KIF26B, SLC38A2, ANKRD53, FPR2, ATXN7L1, DYNAP, AGRN, ATG10, RNF220, SYNJ2, UTRN, SPTBN1, TTLL10, ADAMTS2, SHROOM3, CDC14A, EXPH5, SCFD2, BDH1, CD81, ADGRD1, NFIA, C10orf90, NKD2, POU6F2, RHEX, CLSTN2, PPL, PFKP, FNDC11, MFHAS1, MAP3K7CL, MDGA2, BRCA2, ABTB3, PGM1, TCF4, NXPH2, NR0B2, KCNS1, TPRG1, VTCN1, IGLL1, FNBP1, TBC1D22B, PDE4B, SHCBP1L, ZC3H3, MICAL2, PCDHGA1, IRF2, RIT2, PPARGC1A, CD44, ST6GAL1, SMAD6, PAM, HYCC1, CRK, TMEM39A, ZNRF2, PID1, FAIM2, SLC9A3, RGL1, GAS7, ROR2, HFE, SAMD12, C4orf51, TRAPPC9, ERC2, SLC25A12, RFX4, MCU, IFFO2, CP, MATN2, C1QL2, YIPF4, OR51E2, CDH9, SPECC1, SLC38A10, PIP4K2A, MUC13, GUCY2C, RRM2, CFAP251, IFFO1, CLCN4, LSM12, SKP1, PRTFDC1, INPP5A, LYRM1, ITGA3, GCSAML, ZBTB16, TSC2, ABHD17C, ESPN, KLK13, AKAP11, TNFRSF19, AMBP, STOX2, PPP4R2, CACNB2, CSGALNACT2, PARN, XAB2, LEF1, SEMA3A, TRAM1L1, ABCF3, DPP4, IKZF2, ANKRD28, ST3GAL1, TMEM26, PITPNA, KCNJ16, ADGRF4, SORBS2, PCK1, NLK, XDH, ROR1, ATP11B, MAP10, GPX5, FBXL16, MTMR7, MAGI2, GXYLT2, FOXJ1, ADAMTS1, CLYBL, MBNL2, LRRC31, MFSD8, SPOCK1, RAPGEF5, ADH1C, ZMYND11, KCTD1, AGMO, HOXD4, SIGIRR, LCN8, AP3B1, RHOBTB2, LIN28A, ZBED3, ESR1, KRT23, RPTOR, RBMS1, GNG12, TMEM131, COX19, RDH13, PHKA2, HSPA1B, NAPSA, KCTD12, LNX1, RHBDL3, RAD51B, MAN1C1, FMO1, GK, NARS2, TMEM132D, SORBS1, RBM47, VEPH1, VTI1A, ASCL4, COL4A2, DENND5B, SFRP2, MAP7, MMP12, RPH3AL, RASSF2, TACR1, USP44, EPHX1, PPM1L, MSI2, GLI4, SORL1, ADAMTS18, CNTFR, ZNF783, KRT15, APOL3, PPP1R10, ETV6, DOCK9, ENTPD7, ARHGAP35, JAZF1, ASPA, SLC27A6, HS3ST3A1, CCDC88B, ARPC2, SLC5A11, NALF1, PKD1, AMPD3, PDLIM3, ATP6AP2, ITGA6, EPS8L1, F2R, CERS2, CASS4

Column: peerj-13-20125-s006.xlsx-补充TableS4_DMP_sperm-Unnamed_14
Genes (58): HMOX1, CSMD1, HSF5, CAPN1, PRSS38, NCBP3, OPRM1, DGKZ, CDK15, FTHL17, ZNF229, WDR36, TMEM160, GRIN2A, CCKBR, IFFO1, NECAB2, TPRG1, OR6C3, ZNF619, PTPN6, ZNF649, ACTL8, TMEM63C, PTK2B, CRISPLD2, TECPR2, TRAPPC9, PGBD2, NOTCH3, GJA3, TEKT2, CERS6, RCAN3, AIRE, RS1, HSPA2, CLASRP, ULK4, ABHD2, ERI3, RPL36A, RBFOX1, ZNF324B, ZSCAN23, DBX2, MRPS10, ELK4, ADARB2, ZNF311, CAPS2, CAP2, DGKQ, LMNTD1, SCHIP1, DNAH1, INPP5E, PHF21B

Column: peerj-13-20125-s007.xlsx-icr_dmps-Unnamed_14
Genes (5): PCDH12, MSLN, OPRM1, TSPAN4, SIRPA
